Paper: PMC12358578
Gene lists read by software from the paper's tables and supplementary files (Rummagene). Names were converted to human gene symbols, whatever the organism studied; row order is not kept.

Column: 41598_2025_Article_16198.nxml-Table_1-Gene_name
Genes (5): FLG GAPDH IL22 IL6 IVL
